Source: Rummagene, which extracts columns of genes from supplementary tables. Genes are given as human symbols even where the study used another organism, and not in the table's order.

Genes (26): ANKZF1, ARHGEF16, C1orf146, C7orf57, CACNA2D1, CARMIL2, CATSPERG, CCDC183, CHKB, CYP4F3, DGAT1, ERBIN, GSAP, HACE1, IDUA, INCENP, MAPK8IP1, MMRN1, PROM1, RCOR2, SLC5A8, SYNGAP1, TCF4, TNRC6C, TRIM23, USP45
Column: pgen.1009884.s004.xlsx-Sheet1-gene
Caption: (SFARI Gene) as having an association with ASD (CHKB, CACNA2D1, ERBB2IP, SYNGAP1, TCF4, USP45, **S2 Table**)  De novo proband variants showing significant differences in splicing compared to wildtype with the SFARI gene category reported, if applicable, and if they were found to be paralogs of SFARI ‘ASD risk’ genes.(XLSX)  Click here for additional data file

Genes (675): A2ML1, AAGAB, AAMP, AASS, ABCA12, ABCA13, ABCC4, ABR, ACP7, ACSF2, ACSF3, ACSM4, ADAM23, ADAM33, ADAMDEC1, ADAMTSL4, ADAP1, ADGB, ADGRB1, ADGRB3, ADGRE1, ADH6, ADSL, AGAP2, AGAP3, AGK, AGTPBP1, AHI1, AKIP1, AKT2, ALDH3A1, ALDH3B2, ALKBH3, ANGPTL4, ANKMY1, ANKRD17, ANKRD44, ANKZF1, ANO9, ANTXR2, AP2S1, APC2, APLF, ARFGEF3, ARHGAP12, ARHGAP15, ARHGAP26, ARHGAP28, ARHGEF10L, ARHGEF11, ARHGEF16, ARHGEF17, ARHGEF19, ARHGEF3, ARID3C, ARMC1, ARMC9, ARMH3, ARNT, ARPP21, ASL, ATG2A, ATP13A1, ATP13A5, ATP1A4, ATP2A1, ATP2B2, ATP6V1A, ATP6V1D, ATP9B, B4GALNT4, BAIAP2L1, BAZ2B, BIRC2, BLK, BNIPL, BOC, BTBD2, BTNL9, C1orf146, C2orf42, C5, C7orf57, CA3, CACNA1D, CACNA1E, CACNA1G, CACNA2D1, CACNA2D2, CAMK2A, CAMK2B, CAMK4, CAMSAP2, CAP2, CAPN8, CARMIL2, CARS2, CASKIN2, CATSPERD, CATSPERG, CBFA2T3, CCAR2, CCDC120, CCDC183, CCDC22, CCDC57, CCL5, CCNG1, CCR7, CD19, CDC123, CDC34, CDC42BPB, CDC42BPG, CDHR3, CENPI, CERS4, CFAP57, CFAP77, CFI, CHD4, CHGA, CHKB, CHRND, CLN3, CNOT3, CNPY2, COL23A1, COL27A1, COL4A6, COLEC12, COPG1, COPG2, COPZ1, COQ8A, COQ8B, CPA4, CPLANE1, CPO, CPXM1, CPZ, CR1L, CRAMP1, CREBBP, CRIP3, CSDE1, CSMD1, CSMD3, CSNK2A1, CTNND2, CTSH, CUL5, CYP1A2, CYP4F12, CYP4F3, DAB1, DBNL, DCAF4, DCTN4, DDX1, DGAT1, DGKD, DGKH, DHPS, DHX29, DIP2A, DIP2B, DIS3L2, DISC1, DNHD1, DOCK2, DPF3, DPP4, DPP9, DPYSL3, DSCAML1, DTYMK, DUS1L, DYNC1H1, EBF2, ECT2, EHD2, EIF2AK2, EIF3G, ELAVL3, ELOVL1, ELP1, EMC10, ENPP2, ENTREP1, EPHA1, EPN2, EQTN, ERBB4, ERBIN, ERGIC1, ERGIC3, ESYT2, ESYT3, EVC2, EXOC2, EYA1, EYS, EZR, FAF2, FAH, FAM114A2, FAM133B, FAM177B, FANCA, FAP, FBXL6, FBXO11, FGD3, FGF2, FGFR3, FLII, FN1, FNBP1L, FOXP1, FRMD3, FTSJ3, G3BP1, GABRB3, GAPVD1, GBA2, GDI1, GET4, GIGYF2, GLMN, GLOD4, GNL2, GNPTG, GNS, GORASP2, GPHA2, GPN1, GPR108, GRIP2, GRK2, GRK4, GSAP, GTF2IRD1, GTF3C1, GTF3C5, GYG2, GYPE, GYS2, HACD4, HACE1, HADHA, HDAC1, HDAC2, HDGFL2, HDLBP, HHIPL2, HIP1R, HLTF, HMGCLL1, HNRNPK, HNRNPUL2, IDUA, IFI30, IFT172, IFT88, IKBKB, IKBKE, IL16, INCENP, INIP, INPP4B, INPP5B, INTS6, IQGAP2, IREB2, IRF2, ITGA11, ITGA2, ITGA8, ITGAL, ITGAM, ITGAV, ITGB1, ITIH1, ITPRID1, ITSN2, JUP, KCNT2, KCTD20, KCTD3, KDM4A, KDM5B, KIF14, KIF1A, KIF24, KLHDC10, KLHL32, KLRD1, KMT2B, KMT2C, KRT82, KYAT3, LAMA2, LAMA4, LGALS8, LILRB2, LMTK3, LPCAT4, LPIN2, LPP, LRBA, LRRC56, LRRFIP1, LRRIQ1, LTK, LVRN, LZTR1, MAP2K3, MAP3K20, MAP4K1, MAPK8IP1, MARK2, MCAM, MCCC2, MCM2, MCOLN3, MED23, MED24, MEGF11, METTL17, MKNK2, MKS1, MLANA, MLH1, MLPH, MMRN1, MNS1, MPHOSPH6, MRPS27, MRPS31, MRRF, MTA3, MTF2, MTOR, MTR, MTUS1, MUC2, MUC5B, MUS81, MYBBP1A, MYBPC1, MYH10, MYH7B, MYH9, MYLK3, MYO1C, MYO1D, MYO1E, MYO5A, MYO5B, MYOCD, NAA25, NAA40, NAP1L4, NAPRT, NAV2, NBEA, NCAPD3, NCKAP1, NCKAP1L, NCKAP5, NDC80, NEB, NECAB3, NEK6, NF1, NFASC, NFXL1, NOBOX, NOD1, NOD2, NOTCH1, NRAP, NSD1, NSUN7, NUB1, NUP133, NUP155, NUP188, OBSCN, OGT, ORC4, OXCT1, P2RX1, P2RX7, P3H1, PAM, PATE2, PBLD, PBXIP1, PCCB, PCNX3, PCTP, PDCD4, PDXDC1, PEAR1, PEX5L, PFKM, PGM3, PHF2, PHIP, PHKA2, PIEZO1, PIEZO2, PIGN, PIK3C2A, PINK1, PITPNB, PITPNM1, PITRM1, PIWIL4, PKNOX2, PLCB4, PLCG2, PLCH1, PLEKHA4, PLOD3, PLXND1, POGLUT1, POGZ, PORCN, PPP2R5A, PPP4R4, PPP5C, PPP6R2, PRKAR1B, PRKCA, PRKCE, PRKCG, PRKD1, PRKDC, PROM1, PRPF8, PRPSAP2, PSMD8, PSME4, PSMG4, PTCD3, PTMS, PTOV1, PTPN12, PTPN7, PTPRN2, PTPRS, PXDN, QTRT1, RAB2A, RAB3GAP2, RAB6B, RABGAP1, RABL6, RALGAPA2, RALGPS2, RANBP17, RAPGEF4, RBM20, RBM3, RBMS3, RBPJL, RCOR2, RECQL5, RERE, RETREG2, RFC5, RFX2, RGS5, RGS7, RHOBTB2, RHOT2, RINL, RIPPLY1, RMND1, RNF123, RNF141, RNF6, RNPEPL1, ROCK1, RORB, RPH3AL, RPL21, RPS6KB2, RPS6KL1, RTCA, RTCB, RUFY2, RUNDC3B, RUSC2, RUVBL1, RYR1, SAFB, SASS6, SBF2, SCN2A, SCN3A, SCP2, SCUBE2, SDHA, SDK1, SEC24A, SELENOI, SEMA3F, SEMA5A, SERAC1, SESN2, SETD1A, SFPQ, SGSM3, SHANK2, SHOX, SIGLEC9, SIK3, SIM2, SIN3B, SLAMF6, SLC17A6, SLC23A1, SLC25A26, SLC26A7, SLC43A1, SLC44A2, SLC4A10, SLC4A4, SLC5A8, SLC67A1, SLC6A1, SLC6A13, SLC6A6, SLC6A8, SLC7A7, SLC8A1, SLC8A3, SLC9C2, SLFN12, SMAP2, SMG5, SNAP91, SND1, SNRNP200, SOAT1, SPACA7, SPAST, SPATA31F1, SPATA6L, SPDL1, SPEG, SPOCK3, SRBD1, SRGAP3, SSX5, ST13, STAG3, STAM, STARD3, STARD4, STARD9, STAT1, STAT2, STRIP2, STXBP2, SUCLG2, SV2A, SWAP70, SYK, SYNE1, SYNGAP1, SYNJ2, SYTL3, TAF6, TBC1D14, TBC1D22B, TBC1D25, TBC1D8B, TBCB, TBCK, TBL1XR1, TBX22, TCERG1L, TCF4, TDP1, TENT2, TFEB, THBS4, THRAP3, THUMPD3, TIMELESS, TJP2, TJP3, TM9SF2, TMEM120A, TMEM181, TMEM214, TMEM218, TMEM258, TMEM87A, TMEM94, TMPRSS2, TNFRSF19, TNKS, TNPO3, TNRC6C, TOP1MT, TPCN1, TPTE, TRAK1, TREH, TRIM17, TRIM23, TRIO, TRIP12, TRPM7, TSEN2, TSNARE1, TSPOAP1, TSR2, TTC21B, TTC39A, TTLL5, TTLL9, TYW1, U2SURP, UBR2, UBR3, UBR4, UCMA, UIMC1, UNC13B, UQCRC2, URB1, USH2A, USP30, USP34, USP45, USP7, UVSSA, VCPKMT, VPS13A, VPS16, VPS36, VWDE, WDFY3, WDFY4, WDPCP, WDR19, WSB1, WWP2, XPNPEP2, XPO6, XRN2, YIF1A, YME1L1, ZDHHC14, ZFYVE9, ZNF185, ZNF384, ZNF385D, ZNF454, ZNF559, ZNF569, ZNF620, ZNF780B, ZNF846, ZRANB3, ZW10, ZYX, ZZEF1
Column: pgen.1009884.s003.xls-syn_mis_non_variants_assayed_co-gene
Caption: All de novo variants screened in the MaPSy assay, with the corresponding mutant vs wildtype splicing ratio detected in the assay.(XLS)  Click here for additional data file

Paper: PMC8775188
